Source: Rummagene, which extracts columns of genes from supplementary tables. Genes are given as human symbols even where the study used another organism, and not in the table's order.

Genes (18): ATP2B1, ATP2B4, CLCN3, CLCN5, KCNA3, KCNA5, KCNC4, KCNMA1, KCNN4, ORAI3, PKD2, TLX2, TRPC1, TRPC3, TRPC6, TRPM7, TRPM8, TRPV1
Column: v1.xml-Table_4-Unnamed_0

Paper: PMC13218283
